Paper: PMC11416923
Gene lists read by software from the paper's tables and supplementary files (Rummagene). Names were converted to human gene symbols, whatever the organism studied; row order is not kept.

Column: Table1.docx-2-Gene_symbol
Genes (8): ACSL4, GAPDH, GPX4, HSPB1, IL10, IL6, SLC7A11, TJP1
